Source: Rummagene, which extracts columns of genes from supplementary tables. Genes are given as human symbols even where the study used another organism, and not in the table's order.

Genes (9): ACTB, PF4, HBB, CXCL3, CXCL2, CXCL1, CXCL5, CXCL8, B2M
Column: 41467_2025_57920_MOESM3_ESM.xlsx-RT-qPCR_Probe_Sets-RT-qPCR_Probe_Sets_used_in_this_study

Paper: PMC11906599
